Paper: PMC5514513 (part 1 of 2)
Source: Rummagene, which extracts columns of genes from supplementary tables. Genes are given as human symbols even where the study used another organism, and not in the table's order.

Column: 13073_2017_454_MOESM11_ESM.xlsx-dependent_peptides_0_95-Unnamed_1
Caption: stringently threshold these dependent peptides and found 1031 unique single amino-acid variants (Additional file **11**)  Variant peptide detections from MaxQuant. (XLSX 159 kb)
Genes (548): SYMPK SRSF3 CUL1 GLRX3 HNRNPL ESYT2 FABP7 ACO1 HSP90AB1 PRPF8 ARF4 NAGK VAPA SRI CLIC1 IFIT3 ESYT1 KRT16 PAFAH1B3 TST ACTR2 RPN2 TPR LMNA GSTO1 YWHAB HNRNPUL1 PGD MTAP HDGF ACSS3 CYFIP1 HLTF EIF2S1 CPS1 DCUN1D5 CD44 GOT2 HIBCH STIM1 RPL11 RAB6A KPNB1 STXBP2 TALDO1 ITGAV CHD3 FLNC PTMA PSMD1 UQCRQ SLFN11 REXO2 NT5DC1 CTSD LDHB COPG2 GBP1 NAPRT H1-0 IFIH1 B2M CSRP1 AK2 HMGN1 TTLL12 ALDH18A1 PITRM1 COPA DYNLL2 MIF MACF1 EZR GEMIN2 HEXA NDUFS1 XPO1 ACAA2 HNRNPA0 SEC23B WASHC4 SUMO3 MYH14 RIC8A IGF2R KRT1 RABGGTB TXN LAMC1 ETFA ADA IDH2 CCT8 FLNB PLOD2 RAB13 EIF2AK4 TRRAP PNP RPL7 MYH9 WDR37 SRPRB SRM SNX1 ALB RRBP1 FOXK1 RAB3D ALDOA HNRNPH1 EEF1G SERPINE2 LGALS1 CAT L2HGDH NF1 CYC1 PRKCSH TCP1 GSPT1 DSTN HSPA9 HEATR1 AGPS ATP2B1 MTHFD1 MAP1B PRDX4 PPA1 ARFGAP1 TRIP10 ENO1 MSN NONO IARS1 EIF3A GSTP1 PFN2 RELA NME1 SEMG2 NOLC1 PDS5A RPL36 FLNA CDC73 PRDX2 PARK7 PCMT1 DTYMK TPI1 DDX19B LTA4H IPO5 HNRNPD TPM3 LIG1 DYNC1H1 PSMA2 PGRMC2 PIGT KRT13 CLIP1 APPL1 VARS1 SF3B3 STT3A PLEC MTREX AKR1B10 GAPDH FABP5 SRRM2 ATP5MG EPS8 LARS1 ARHGDIA HSP90AA1 EXD2 CSTB GNG12 ST6GALNAC1 CRTAP DIS3 LGALS3 TFRC ARF6 PSMD12 DARS2 SMC4 NUDC PGM2 PPM1G QKI METAP2 LACTB2 NUBP1 STMN2 PRAF2 PTPRC KRT8 CCT2 SPPL2A RAB7A RAB35 SH3BGRL3 HK1 BLMH FKBP1A SNRPA RPS27A GANAB EIF2A CAND1 OPA1 SLC1A3 HSD17B10 HSPA4 SF3B1 POLD1 CAP1 MARCKS DDB1 ASMTL IFI35 SMC3 HSPA8 CAPNS1 PAFAH1B2 SPTBN1 GLRX5 NDC80 ACADVL FABP1 TGM2 DNAJA1 CKB FASTKD5 HPS3 MGST3 CRYZ PCK1 NCAPD2 GFM1 SRP72 ACTG1 LONP1 SFPQ SNTB2 CPPED1 FANCD2 ANXA5 ITGA6 SYNE2 ARMC9 RFT1 CALU THBS1 DOCK2 VCP NUCLEOLIN CBS RPS14 GPI GUK1 PDCD6 HNRNPA2B1 TPM4 PALLD NUP58 UBA1 HUWE1 CALD1 PFKP FMC1 PRKDC VDAC1 SLC25A3 ACTN1 NPLOC4 AKR1B1 TXNL1 SQOR DDX1 VDAC2 NHERF1 DUT RBM14 MYH10 SYNJ2BP ARHGAP1 CAPN2 IARS2 CC2D1A SRBD1 LGALS4 ABCE1 LOXL2 NES ATXN10 RPL8 AHNAK NAA35 SORD KHSRP CAPZA1 ITGB6 TAGLN3 PPIF HADH SMCHD1 ALDH1A1 EXOC4 SEC61A1 ACSL3 CSDE1 DLD HSP90B1 TRIM28 OSBP BLVRB MANF RPS16 RAB2A PRDX3 CDC5L HSPA2 RNPEP CLTC SELENOK PPA2 RAB8A DCPS LRPPRC PLS3 CALR LASP1 GTF2I MT-CO2 KRT19 ACO2 CNRIP1 HBS1L YWHAZ TNPO3 PCNA ORC5 LYPLA2 EIF4A1 FAM3C HSPD1 SNX12 RAB3GAP2 ABCD3 PKM IFI16 MLKL ARAP1 P4HB SUPT16H CAPZB UAP1 MCAT MYBBP1A GM2A ACAD11 SFXN1 MTRES1 KDM1A NSF YWHAE ELAVL1 SNRPF ATP5F1A CCT5 KIF5B TUBB4B RPA1 CHD4 COPG1 GAMT CDK4 SSBP1 LMNB1 STK24 ERBB2 BCAP31 SNRPD3 PSMB4 TLN1 MCM5 CTPS1 PDE1C RB1 SPC25 HNRNPK WDR82 HSD17B4 MCM3 HSPH1 SEC24D HYOU1 MDH2 TMEM33 RCN1 SOD1 EPHX1 RBM39 TNPO1 AGA RPS17 ATP5F1B SSB XRCC6 HMGN2 MCM7 COMMD2 HSPE1 PPIB ATP6V1A NELFB LSM14A RDX FASN AHNAK2 MTA1 RPS2 SMC2 PDCD6IP FUBP1 ELOVL1 PYGL LMO7 YME1L1 SFN DNAJB6 KMT2C PRRC2C FNDC3B OGDH HNRNPA1 STK38L IPO9 NASP RTCA LGALSL SDHA EEF2 STIP1 PDIA4 NANS XRCC5 PDIA3 PHGDH ALDH16A1 FKBP4 TUBB CTSB EPPK1 PSMB5 U2AF1 TRAP1 EXOSC3 TKT CBX3 P2RX4 KRT18 HNRNPAB SLC1A5 SRCAP PARN ITGB1 ABCF2 WDR1 CHP1 MAIP1 MYO18A DOCK9 ENSA IGSF3 EEF1D LETM1 RPS3 ARHGEF1 KARS1 POLR1A PYGB HSPA5 PFN1 PRDX1 PREP KRT5 SLC75A1 PSME3 SSR4 VCL TPP2 RAB5IF COMT IQGAP1 ATP1A1 LAMTOR1 RBM3 UBQLN2 CLNS1A ARHGAP26 SERBP1 LDHA SLC7A11 ATIC TAGLN2 CLPTM1 RPL13 BASP1 SNX3 MATR3 UCK2 SUMO2 BPTF ACTN4 ESD CEMIP2 PGK1 DNMT1 UQCRC2 HTT VIM PNPT1 SMPD4 HMGB3 HSPA1L METTL26 FKBP15 RABGAP1 PGRMC1 GOLGA2 NUMA1 RPL6 PPIA DHX9 ITGA3 HARS1 SEC23A ARPC3 PPIL1 PC AACS

Column: 13073_2017_454_MOESM12_ESM.xlsx-Table_10-Additional_file_12_Numbers_of_tier_2_variants_detected_per_gene_for_both_proteomic_datasets_studied
Caption: found 4771 unique protein variations mapping to 2200 genes at tier 2 (Additional file **12**)  Numbers of tier 2 variants detected per gene for both proteomic datasets studied. (XLSX 87 kb)
Genes (2185): KRT75 GPS1 DHX8 AHNAK2 STAT5A NAV3 PDE7A NOP58 PRIM2 AK3 TLN1 ATP13A1 HSD17B12 RMDN1 LRRC8A UBE2S DCAF8L2 ACO1 SSBP3 ACOT2 CMBL MGMT DIAPH1 CTNNA2 EIF3I UBE4A USP48 PDE12 PRKAR2A ANKRD1 DPP9 CSNK2B PRCP C1QBP MICAL1 GBF1 CORO7 BCL2A1 HSPA5 PTBP1 HLCS IPO4 RPN1 RAP1GDS1 KRT13 SEPTIN11 ALDH18A1 MTREX PON2 HSD17B4 TIPRL EHD4 DNAH8 NPEPPS LAMC1 DYSF IKBKB BCCIP CAP1 SDF2L1 ABCB6 MAP4K4 PSMD9 DES PSMB1 ENO3 FLNA MRE11 MED11 TMEM38B COL18A1 NMRAL1 ERO1A RAVER1 FKBP11 DHRS7 IDE FLNC SCD SLC25A6 BCAT2 GOLGB1 LRP11 FABP3 TWNK C1orf50 ARFRP1 CALB2 GAPDH PSMA5 TTI2 DDX39A ROCK1 LCP1 TSC2 POLRMT SACS KRT74 PDLIM1 AHNAK CADM1 TRIM22 DLG1 PLOD3 RAB3A ACADM CBFB PRPF19 ALG5 DNAH9 EPM2AIP1 OR6C1 COQ9 HTATIP2 SH3BGRL3 EIF5B GFAP SAR1A CTNNBIP1 SMC1A ANXA1 SH3BP4 SEC24A RAB5A RAB11A MCEE VPS13C COMMD1 C1orf216 TIMM13 TRNT1 EIF5A ENO2 BLOC1S1 DAB2 HADHA EPN1 FUBP1 GPD2 SRRM2 ACLY UBC PNP HNRNPA2B1 C11orf58 NUP37 POR SPTBN4 COL12A1 SFPQ TCEAL3 CUL3 CAPNS1 TUBA8 VWA8 TTLL12 BLOC1S4 UCHL3 PSMA6 TBC1D15 EVPL KPNA2 PSMA7 MTMR6 CDC42BPB EPB41L2 CCAR2 VDAC2 USP24 ALDOC EEF2 GEN1 ZFAND5 ZC3HAV1L CCT6A AAK1 P4HA2 TWF1 MMUT DNAJC9 LNPEP LMNB2 COL5A2 MAPRE1 AP2M1 MRPS18C GCLM PDXDC1 PDLIM4 PCMT1 SEC23A RAB1B SEC23B HK2 ABHD14B MAP4 FUT8 KRT9 ATP5ME MYL6 MAP1A CPSF2 IFRD2 S100A4 SAFB PPIL1 CAPZA1 GPAT3 P4HB TMEM245 TACO1 ANXA6 SAMD9 NIBAN2 FAHD1 CDC42 SEPTIN9 TRIP6 KRT2 EWSR1 PDHA1 ARMCX1 RARS1 NDUFB6 NCAPG2 EXOSC3 RTN4 UBE2V2 GTF3C1 KIF15 RLBP1 ALDOA HMGB3 CHTF18 TSLIG3A KIF1C DHX29 CNN2 TNPO2 MYH14 PRDX3 CCT4 RANBP6 NELFCD PTER UTP20 KNDC1 CAPG LSM12 CFL1 CENPE IQGAP1 CORO1C PGP RFTN1 BLTP3A DDOST RHPN2 QARS1 PHPT1 NDUFA10 AQR SEPTIN2 RAB12 POLR1B KTN1 TMX4 ARFGAP3 WAC PDE6D P3H2 CLUH MT1A AKR1C1 WDR81 SMTNL1 ETFA SGTB VPS29 ARHGEF37 ECI1 LSM14A NAPRT PXDN CTSD MELTF CNOT1 TOMM70 XRN2 PARP9 NUBP2 PABPC3 PGAM1 H6PD GSS ITGA2 SLC35B1 KIF1B HKDC1 EFTUD2 RAB3B TALDO1 VASN ITGA5 KIF21A LAMP2 COQ8A ESRRA SEPTIN10 FMN1 RUFY1 CUTA HIBADH COL4A2 AGTRAP MUC4 NNMT ATIC DMAC1 CFAP43 UNC80 LYPLA1 LRRC40 HNRNPK HLTF NAMPT P3H1 ECPAS CLTB PAPSS1 LPCAT2 ERMP1 PDZRN3 EEF1G HINT1 NRAS PERP DPYSL4 ABCF1 NLE1 SERPINA1 PYCR2 ITPA RPS6KA1 UCHL1 NPM3 PRSS1 NT5DC1 HMGB1 ANXA10 PSMA3 PRDX4 NECAP2 HPS4 ENAH ACAP2 ZC3H4 SPG7 PARP1 SCCPDH RNASET2 ZNF521 MARK1 DDX17 DIS3L PABPN1 PAK4 METAP2 COG6 MAGED2 EIF3L SOD1 WDR1 DNAJA2 TUBG1 CTBP2 ATF7IP EIF2B5 CTNNBL1 OSTF1 LMO7 PWP1 KRT20 SCN8A PTGES3 ARPC1B FABP5 ALDH5A1 CDH2 NANS GZMH AGA ADIPOQ CPPED1 PPM1F CRYZ CAPN2 FANCI ATP1A3 SLX9 LTN1 PSAP RNF126 PLS3 DACT1 NUP50 ACO2 CBX3 RPS7 OPTN THEMIS PARP14 LRRFIP1 PTPN12 YARS1 HBG1 PTPN13 LRRC59 KRT8 RAN STK10 CHAF1B BLOC1S2 EIF5AL1 NT5C3A RAB4B RPSA CCT3 EEF1D LPCAT1 TCTN3 PDIA6 VPS35 RPN2 EHBP1L1 SMARCA1 MYL6B POLE4 CRIPT CMTM6 ENSA TFCP2L1 SURF1 AK1 ABRACL NIPSNAP2 MLH1 SLC2A1 PGM5 GPA33 MTARC1 DMD GSTP1 RPS6 FAT1 FAHD2B MCAM PCNP RET GALE COPE SAE1 CNN3 NDUFS2 ARFGEF1 DNPH1 SUMF1 ALDH4A1 PAPOLB PRKDC STMN1 SLC1A4 ZHX1 GALNT7 DNAJC3 DNAJC13 LBR LAMA5 PGLS PKN1 SPP1 MPP2 RTN3 MAN2B1 AFF1 CA12 NONO ELP2 LNPK YARS2 CYBRD1 ASMTL WASF2 DNAJC11 SCAMP3 EMC8 TOMM22 GRK2 ZNF638 HSD17B7 SKP1 CCDC171 PLEKHO2 CTPS1 HMCN1 PEX14 ELP1 GCDH MTA1 OLA1 MEAK7 FMC1-LUC7L2 ATP5F1A ZNF268 PLK1 TOM1 RAB11B TUBA4A RPLP2 TUBGCP2 EDIL3 THUMPD1 PRPF8 PPIC HYOU1 RAB2A CD99 STX7 SLC5A9 VDAC3 AK2 SPCS1 PAPSS2 THRAP3 ITGB1 SSR1 SCFD1 HSP90B1 HADHB WHAMM LSM8 PRMT1 UCHL5 OSBPL2 FIGNL1 PDCD6IP SULT1A1 SLC39A7 GRB7 ITGA10 CALM3 RIGI PCID2 TBL3 KRT1 RBX1 PCK2 PDE1C PSMD2 RANBP2 MSH6 KIFBP MYL12A QDPR FLNB HDGF POLG2 PGAM4 UBE2E3 CAPN1 HUWE1 AKR1B10 IARS2 PMPCB EBP CDK1 KRT7 PIK3CA MRPS2 XPOT ATP6V1C1 CHMP7 GIPC1 HK1 COBL TCOF1 MCM7 APP ACADSB EFL1 PRPS1 PMF1 ST13 LASP1 COLGALT2 MYT1L CHST3 DOCK2 SYK ARL6IP5 STAT3 SMAD4 CYB5R3 NUP155 PDIA4 SYNE2 AKAP12 APOE UBE2J1 BAK1 NME2 ERBB4 USP39 RNF213 LLGL2 ARHGEF6 BCL2L13 NUP98 PIP4K2A IRF2BPL TUBB3 RPL18 SRP72 RCN3 PFDN6 RALA CFL2 TPM3 TOR1A NUP62 MGME1 REL AKR1A1 EHHADH FAM114A1 ISOC2 E2F7 UBE2E1 PLCG1 LANCL1 PIGG PGAM2 NOP9 GSR CNPY2 MYLK SRP19 KRT79 YWHAZ P2RX5 CCDC102B ACY3 TOMM40 PATL1 CIT TOPBP1 RAP2A SERPINB2 NPC2 GIMAP4 GAA GM2A RAI14 CHD3 PRUNE2 H2BC11 KRT6B PRRC2A ABCB5 FYCO1 CNDP2 RAB3C SP100 CLIC1 LGALS1 TPM1 CTSC IGSF3 TM9SF4 UNC13D RELA TACC2 HNRNPL GIGYF2 FIBP RCN1 CD68 EIF3K ERBB2 KCNAB1 LYPD3 SND1 PDCD10 GZMB HSP90AB1 HBA2 ARL8B RTN4IP1 MSH3 HSPA4L THUMPD3 YBX1 CCT2 HBB KRT76 CPS1 GBP3 PTGES2 DDX3X GRHPR DDX6 OAT NDUFV2 GOLGA1 PLOD2 PHLDA1 GLMN ATP2A3 UBL4A MCM5 SPECC1L KRT3 FH DLST S100A10 RAB8B APRT KRT6A GLRX5 CIAPIN1 ATP5F1B PNPLA6 HACL2 LTAP1 PIGT ADPRS EZR GBE1 PMS2 POTEJ KRT6C ARL6 AHCY EIF2B3 PES1 CD44 ATP2A2 NLRP4 KEAP1 DIP2B ACTG2 EIF4E1B SLC25A12 ATAD3C RB1 EPS8L2 PSMD13 YWHAB THOP1 PALLD WDR41 RUBCNL KRT19 MIOS DST BLTP2 VASP MTCH2 CTTN OGFOD1 BAG5 FHIP2A ITGA6 MOGS EIF6 MANF EEA1 SRPRB ACTR3 ARHGEF40 ACY1 COMMD10 TNPO1 DNM3 RPA1 GABPB1 TUBB4A SHC1 GSTM1 ALCAM DPYSL2 SEC24C VPS54 EZH2 ESD CTSB GANAB TIMMDC1 NUP205 WNK1 ARHGDIB MCMBP AK6 SNRPE BTF3 G3BP2 NUP54 DPYSL5 PPFIA2 LRP2 NAP1L1 TRMT5 FERMT2 NES NAA15 RHOA SLC44A1 KYAT3 IQGAP2 SDF4 IDH3A CEP131 UBB LMAN2 PITHD1 SRSF9 PSMD7 HNRNPUL2 PLCG2 NUP85 ZNF30 GTF2F2 RPS26 FERMT1 PPIB QSOX2 ALDH7A1 TOGARAM2 CORO7-PAM16 XRCC5 NUP153 HSPH1 DDX19B CAP2 PDCD4 LYSMD4 TMT1A TRIP11 XIRP2 DDB1 SFT2D3 SMURF1 TBC1D9B VCP ZNF347 S100A1 MTHFR ASPH CPAP PRPS2 LONP1 PPP1CA SLC25A3 PRKCB RBM25 TSR1 HCFC1 PIR ICAM3 FDPS TENM2 SNRNP200 RAP2C DOCK10 S100A7A PCBD1 RHOG LAP3 EIF2A MCM3 H2AC20 FLII MOB3A ATP6V1B2 COL6A3 IRF2BP2 TSEN15 XTBD1 ACOT7 PLCXD3 NUDC FKBP10 NUGGC TTC1 CUL2 IVD TUT4 TSPAN8 DNM2 RUNX1 CSE1L DBI HDAC2 FABP7 PCK1 FASN ATP1A2 CSTF2T TYMS LIG4 PARK7 ENTPD5 PRF1 COL1A1 TPM2 HIBCH PC BCAS3 TCERG1 HCLS1 RTRAF TARS1 CAD ASH2L PGK2 RPS27L BUB1B RPL5 TIMM10 OLFML2B RBBP9 NCAPH STOML2 NUP133 PYGL ECHS1 SCRN1 EHD3 GBA1 PIN4 IVL EEF1A1 EPB41L1 BSG ENPEP RO60 APBB1IP SRI MVK PRDX6 MLPH NOL11 NSFL1C AKR7A2 SPDL1 RAB7A ZAP70 FABP1 FASTKD1 SLC4A1AP PPIA GMPS TLN2 PSMC2 CDK6 VIM TP53TG5 CYC1 CCT6B HSPB1 PYGB ZNF485 CCDC183 ATPAF1 PRKAA2 COPB1 CYP4F3 ATP1A4 COL3A1 SBDS ACAT2 MAP1B UBR4 PXK POTEF DGLUCY GCFC2 ANKRD36C TP53BP1 ASCC2 DCTN1 USP9X HEATR3 AIFM1 TRIM47 SHMT2 ENGASE PCNT UBASH3B PIBF1 GNAI1 MTR PIH1D1 SYTL2 DNTT DTX2 PHGDH TMPO USP28 NEBL PDHB ELF1 RRAGB ERAP1 TMEM109 CHERP TUBB2A DAGLB PPA1 NCLN ITGB2 MYH11 FNDC3A PRKCSH HSBP1 UGDH ACADVL DIABLO BORCS7 TRIM16 YME1L1 HSPA6 NOLC1 GLOD4 BCR IFIT5 PLAA PPTC7 ACOT13 CYRIB CTNNB1 DENND4C CNGA3 PIN1 MYH15 PPM1B PFDN5 NRBF2 EEIG2 MT1E NUDT6 MDH2 ANKLE2 NRDC TSFM NUP160 SLC3A2 SEMA4D HCK TRAP1 NDUFS3 ATP6V1A KLF5 KIF4A LMAN1 SPEF2 TRIM25 APEH PGD RPL30 TAX1BP3 ABCC2 PSMB7 PDHA2 VIRMA KCNH2 MTRR UBQLN1 DBN1 COL5A1 CACYBP SLC15A2 SMC4 ABHD10 LRPPRC CALM2 KARS1 GALNT4 PDCD6 KRT85 HSPG2 CD109 EXOC2 LPCAT3 DCX SSRP1 TUBA1C GNAS PRSS3 UBE2L3 USP7 GOT2 DDAH1 RPL10A H2AC11 DTNB ARL2 POLDIP3 DIPK1B PPP2R1A CCT8 MIA2 ATL1 ACTN1 ANKRD22 ALB TIMELESS PLEC EIF4G1 ITFG1 FKBP5 SNX17 RBBP4 HNRNPA0 MAVS ANKEF1 B3GLCT ATP5PD UTRN EEF1E1 OPA1 ANXA4 DIS3 JAK1 NUMA1 RFC4 EHD1 ETHE1 SLC44A2 CLPB GARRE1 OSMR DEPTOR PDS5A MCRIP2 PTPN11 ITGB4 GOT1 OAS1 DPYSL3 DIDO1 LRATD2 IFI16 RECQL FECH TMC2 CAMKK1 LYRM4 ITIH2 TP53RK SF3B2 PACSIN2 PARVG NDUFAB1 VCL PKM MROH6 HSPD1 SERF2 TP53 TXNRD1 UQCC6 CSTF2 GNPDA2 DUSP23 AKR1B15 PTGFRN HDHD3 ACAA1 SRP68 POLR2B GNE IFITM2 KIF5C PLG GALNT3 ACTA1 CTSA TOR1AIP1 ABHD16A TMED10 ASNS MTPAP TSLIG2 PTBP2 THEMIS2 HYI TXNDC5 SNRPN MFN2 HEATR5B TES ERI3 GGT1 ARL3 PKD1L1 STX3 CNTNAP4 DAPK3 CHL1 NIPA1 UGGT1 NSUN5 RPA3 SLC25A22 DSP ACSBG1 NNT ATP5MJ PPP1CB VAMP4 APEX1 TIMM17A POLA2 MICAL3 PFKL TJP2 PBDC1 ERP44 SMC1B DNAH10 TTN SGSH NUBP1 ITGAV NASP MYSM1 BRAF PLCB3 CLIC4 TXN SIN3B MSN KRT24 LRPAP1 REV3L LSS FOLH1 CYCS SCN7A EIF2S1 USP10 BTAF1 USP5 CD55 COMT ODR4 CD81 RAB6C PROCR YWHAQ STX2 NBN WDR6 BPNT2 STAT5B BLVRB NUCB1 TP53BP2 NIT2 DYNC1H1 RANGAP1 RPA2 TBCC MYL3 SNCG RPS2 RBM41 TPP1 MAN1B1 BDH2 IARS1 CLIP1 IDH3G POGLUT3 SNX6 MDN1 MYCBP2 PMVK IMPACT CLSTN2 VPS13B EPRS1 POLR2E SAFB2 SUCLG1 BUD13 PLXNB2 UGT1A1 SCARB2 NUP214 PPP2R1B KLHL11 RAB37 SPATA7 ABCD3 CPT1A NFE2L2 GOLGA2 PPP2R5C MACC1 SLC1A5 ALDH1A1 ERCC3 NEB TMF1 PTMA SFXN1 RIF1 GNPTAB GIPC2 HMOX2 MARS1 OGA CPA4 GOLGA4 PPP1R7 UBE2M ANKFY1 MPIG6B MCM6 BAZ1B COQ7 ATL2 YTHDF2 VAPA CC2D1A BTF3L4 ADA PZP GNB1 PARP4 PAICS VAT1 UBA2 MCM2 RPS27 CKAP4 KPNA4 NDRG1 PGK1 NDUFA9 PKD1L2 SLC25A10 RALBP1 TM7SF2 SPTAN1 BCLAF1 TMEM106B TPI1 MEF2C BOC VGF COL2A1 STING1 UBQLN4 CORO1B ATP1A1 TCF20 PNPO MDC1 UBA1 CETP SLC25A13 MYH3 PRKRIP1 KLHL1 GPHN VPS4B HPRT1 KYNU RPS14 EIF5A2 RHOB NCAM1 MAP2K1 PLBD1 GNPAT RAB10 REPIN1 PBXIP1 SERPINB9 PRKAA1 TRAPPC5 GSPT2 COX6C XPO1 ACTR2 C3 CDCP1 SRSF3 WAS NUP210 CUL4B PPIF PLOD1 ACTG1 FHAD1 LDHC TCEAL1 AHSA1 CARD10 HSPA1L SSBP1 MCTS1 G6PD FN1 DOCK9 VRK1 PRKCI CTR9 SRP14 ANPEP CSTB TMED2 CS PRKACA ABCE1 UFC1 ATP5PB CPOX PCBP1 SRM SNRPA PKD1 PRP4K RAB4A SMCHD1 GART TUBB2B LACTB2 TECR GALK2 ADSL GIMAP7 PTPRC LDHB YIF1B GATD3 APMAP PRPH RPS5 KRT16 NCAPD2 KSR1 DDTL PPP1R12C COX4I1 SYNGR2 RAP1A DDA1 AFG3L2 DNM1L CNOT9 SEC63 PSME1 KRT78 GALK1 PITRM1 BRCA2 TAGLN3 MX1 PFN1 APOB ZMPSTE24 CYP51A1 SNX1 LAMB1 TBCB ISYNA1 COG2 PSMA8 COL6A2 TIMM44 STRN4 NEIL3 NDUFA6 CDK13 MYH10 APOH CAT DHRSX YWHAH IL18 PSMB4 PUS7 RHOF POLR2H NDC80 HAT1 UFD1 AACS SLC25A5 S100A11 EXOC5 DDX1 IMPDH2 VAMP7 LCLAT1 MCCC2 RHOT2 HSP90AA1 RAB13 GDI2 FAF2 ARID1A COPA ACTC1 ACTA2 KRT10 ZNF586 SYNCRIP TUBA3D RIDA COL4A1 SERPINH1 TKT F5 NDUFA8 SIGMAR1 NOL8 AFP UBXN6 EIF3M LMF2 ACAA2 TRAPPC6A PANX1 LRRC1 STT3A KIAA1958 CYP20A1 KRT14 EPHX1 AHCYL1 GGCT ROCK2 FEM1B USP8 TBL2 NDUFB9 MAGEA4 SH2D1A INPP4B MTIF2 RPL26L1 KRT5 PICALM TELO2 DHRS4 MYPN TPR AP2B1 ERAP2 ESRRB ELMO2 NHERF1 HADH CERS4 PFAS MAP1S AGPS HSD17B10 LRWD1 MYH9 KRT15 TPP2 KCND2 JPT2 GNA14 KTI12 SKIC3 SETX RBSN GLIPR1L2 KRT72 AUH HINT2 HEXB PRDX1 CANX EEF1B2 RALB DHODH GOLGA3 SEC61A1 P4HA1 ARCN1 PABPC1 TRAPPC1 STIM1 MMS19 PPP2CA TUBA1B TMCO4 NMT1 DYNC1LI1 IRGQ JAK2 SEC31A GOSR2 TGM2 HEATR1 NPM1 MAN2A1 PLIN3 GSDME GDI1 NDUFA13 MESD MRPL19 POTEE NRP2 UBR7 HEXA STK39 HNRNPF COPG1 ALG1 COL1A2 EXOC6 ADK ACTBL2 HTRA2 SNX27 PYCR1 GCLC DBNL CHCHD4 SLFN5 CARMIL1 TUBAL3 FKBP15 CPNE3 SARS1 MET CLIC5 VDAC1 CLTC GATD1 GSN ERLIN1 USO1 LXN IKBIP AKR1C2 MTFP1 CCR7 DOCK3 ETFB KIF5B RBM39 SCYL1 CEACAM1 FDXR ATL3 TPRKB YWHAG HNRNPU EXOSC7 DOCK11 IGBP1 PDCL3 EXOC4 PPIAL4G PATJ PTPRJ VAV2 INTS7 UBXN1 SHCBP1 ACIN1 VAMP8 S100A14 CNP RYR1 UAP1 RBM26 CKB UBE2I XPO7 PRKAG1 NAPA ISG15 STOM HMGB2 MACF1 LDLR AKR1C3 DUS3L RUVBL1 ATP5MF PSMC5 USP14 ACTL6A CASK DENR STX17 DNMT1 EIF5 SNAP23 MAD1L1 EGFR PPT1 DNAJC15 RAB5C ARHGEF10 TNPO3 TSN SIRAL1 TUBB6 SDCBP AGPAT2 XRCC6 AARS1 FUBP3 TAGLN RRBP1 OLFML2A WARS1 CALU SQOR OCIAD1 LPA ECE2 TUBA3E DYNLT3 COL6A1 CTDP1 CCR8 NME1-NME2 VCPIP1 CLTCL1 COPS5 SLC26A2 SNRPB FASTKD5 CNTRL RTCB GBP1 CRK CNOT12 ATP6V1F COPB2 MYBBP1A KNSTRN AP1B1 LGALS3 CYP4F11 ARF4 TATDN1 MZT1 SDHA ENO1 METTL13 RNH1 KRT71 PPP5C NUDT19 RAP1B PDGFRB THNSL1 HDLBP DIAPH3 MKI67 MYG1 PTGR2 CD276 CYP4F12 SPTBN1 PLS1 SPTLC2 KRAS HLA-F ANXA5 NDUFS1 ALDH16A1 PDLIM2 CPSF3 TYMP SCRIB TMEM176B SERPINB6 KRT86 PSME2 CALD1 RAB14 SGIP1 KCNB2 TMLHE EEF1A2 DCK MSH2 EPCAM DHX15 AGTPBP1 UBQLN2 COL17A1 LTA4H HNRNPAB KIF2C ALDH6A1 EIF3B CD33 PABPC4L ANXA2 NOPCHAP1 TIMM50 CSDE1 TSPO ESYT2 PDF IFIH1 GOLGA5 DSTN PFKM SUCLG2 JUP CCZ1 SEC11C TMOD3 SKIC2 TPM4 NT5E CPNE1 ZNF185 GGPS1 H2BC4 FN3KRP MED27 PSMD1 HNRNPH1 PARN PLA2G6 PHACTR4 GSTK1 KRT80 RNPEP NUTF2 LETM1 DNAJC18 KHDRBS2 TUBA1A AGL PCYOX1 ERCC4 ACTB OARD1 SLC25A4 PGM2 SCYL3 CORO1A CLN6 CARS2 KHSRP UQCRFS1 SPTBN2 ABCA4 RPL26 CMC2 SMG5 GINS1 PRMT5 OSBPL8 ABHD17B TSPYL5 TIMCC SMC3 PRC1 RPS4X NCKAP5 PCBP2 NUCLEOLIN KNTC1 GALNT2 GHDC TNS3 DSG2 CAND1 COLGALT1 PFKP CDHR2 OSBP FAM3C PAIP1 STX4 TYR IFI30 ANKRD44 LDHA CLPX SGPL1 PGM3 COL24A1 HMGCS2 BLVRA RTCA SPINT2 STXBP1 IPO5 SORD CYBA PURG H1-3 HDAC1 PTPRU SEMG2 PREP NUDCD1 STARD4 ITSN1 GSTO1 IFITM3 LRSAM1 RBM3 TRIM28 PEBP1 UNC5CL ASF1A IMMT INF2 TNFRSF25 MRPS27 SYNE1 ASB9 PDPR PNPT1 ME2 CNIH4 HSPA2 SFN MYOF SART3 ESRP1 GNL3 MAPRE2 AGO1 DDRGK1 CD38 ANXA11 MED17 TMX3 RETREG2 BABAM2 APOL2 RGS22 OVCA2 ZNF624 TLK1 MYL12B PRDX2 SLC25A24 NOMO1 HSPA8 COMMD5 CRMP1 GNAQ MRAS EIF3E SLC29A1 CSPG4 ESYT1 NSUN2 ACOT11 TCP1 ATXN2L CTNND1 MRPS34 EMC1 LRRC57 ADPGK CROT GRSF1 LMNA KPNB1 MTHFD1 RPL13 HSPA12A KPNA7 UGT1A10 HBS1L BRINP3 SCRN2 MYO18A NDUFB8 HIGD1A COX17 TWF2 SET CMPK1 ATP1B3 PGM2L1 CHD4 TDRD10 IGF2R HPS3 PCF11 TUBA3C ECM1 PPA2 CCT5 ERLIN2 CWF19L1 SF3B3 H4C16 DNAJA1 COBLL1 CAST CAVIN3 SEC14L4 AGR2 DOCK7 TRANK1 PSPC1 ICAM1 CGB5 EIF3G PRRC2C DHX9 CARS1 SERPINB5 MYO1E TTC39C TAGLN2 EIF4A2 TENM4 SNRPD2 RPL22 DPP3 SORL1 PRPF31 CDK3 ALDH3A2 EIF1 AKR1B1 SEC61B MCU ZNF217 ANXA3 ACTR3B MTCL2 KRT77 SYMPK TRMT10C RIC8A PIGA MASP1 SPAG7 SORCS2 RNASEH2C GPI MYLK2 IDH1 DCP1B PDIA3 PRPF6 ATP12A DSCAML1 DTD1 BCL2L15 LZIC TUBB4B CPD DNAH2 COX7A2L SMC2 ARAP3 CDH1 RAB6A MCM4 FKBP9 CAB39 MORC3 NIPSNAP3A GBP2 SDSL LRP1 HNRNPA1 MYO1A LRRC47 ACTN4 CRBN SEL1L ASAH1 RETSAT CALR GLRX3 DNAJB12 CKAP5 ASPSCR1 GSTM3 NSDHL UQCRC2 TTC9 EIF4A1 PHF3 CEMIP2 VIL1 PPL YWHAE RANBP1 HSPA9 CDK5RAP3 H1-1 HLA-B CYB5B CLSTN1 KDR INTS1 ATPAF2 CHD7 HSDL2 FEN1 ME1 DEGS2 GFPT1 GARS1 ADD1 ALDH1B1 VPS37B UTP18 GAMT PUDP HTT H2AC25 BLMH RPL9 CTSZ HDHD5 PRKCH NQO1 CD63 WWOX B2M KDSR PODXL KRT37 COL11A1 ILF3 SYNM ACTN2 LAD1 TTF2 GRWD1 GNB2 PRKAR1A CELF4 SF3B1 S100B TPD52 ALDH2 CDH15 ATAD1 ERP29 PSMA4 HSPA4 NIBAN1 GUSB ACTR1B PKLR TFRC RAB8A TMEM214 CRNKL1 PTMS XPO5 MGST1 IPO7 NMD3 APLP2 RDX TFB2M PGM1 G3BP1 KRT18
